Gene lists read by software from the paper's tables and supplementary files (Rummagene). Names were converted to human gene symbols, whatever the organism studied; row order is not kept.

Genes (44): BCL6, CCL2, CCR7, CCR8, CD163, CD19, CD2, CD3D, CD3E, CD68, CD79A, CD86, CD8A, CD8B, CTLA4, FOXP3, GATA3, GZMB, HLA-DPA1, HLA-DPB1, HLA-DQB1, HLA-DRA, IL10, IL13, IL17A, IL21, IRF5, KIR2DL1, KIR2DL3, KIR2DL4, KIR2DS4, KIR3DL1, KIR3DL2, KIR3DL3, LAG3, MS4A4A, OCA2, STAT1, STAT3, STAT4, STAT5A, STAT5B, STAT6, VSIG4
Column: jcav12p3611.nxml--Gene_markers
Caption: Next, we investigated the relevance between MTFR**2**  Correlation analysis between MTFR2 and related genes and markers of immune cells in TIMERPurityPCD8ACD8BCD3DCD3ECD2CD19CD79ACD86CD115 (CSF1R)CCL2CD68IL10INOS (NOS2)IRF5COX2(PTGS2)CD163VSIG4MS4A4ACD66b (CEACAM8)CD11b (ITGAM)CCR7KIR2DL1KIR2DL3KIR2DL4KIR3DL1KIR3DL2KIR3DL3KIR2DS4HLA-DPB1HLA-DQB1HLA-DRAHLA-DPA1BDCA-1(CD1C)BDCA-4(NRP1)CD11c (ITGAX)T-bet (TBX21)STAT4STAT1IFN-γ (IFNG)TNF-α (TNF)GATA3STAT6STAT5AIL13BCL6IL21STAT3IL17AFOXP3CCR8STAT5BTGFβ (TGFB1)PD-1 (PDCD1)CTLA4LAG3TIM-3 (HAVCR2)GZMB

Paper: PMC8120185
